Paper: PMC7443355
Gene lists read by software from the paper's tables and supplementary files (Rummagene). Names were converted to human gene symbols, whatever the organism studied; row order is not kept.

Column: main.nxml--Host_RBPs
Caption: against viral infections since it responds to a common by-product of viral replication ( **Table 1**)  Sensor RBPs involved in host responses to RNA virusesSENSORSRIG-IMDA5TLR3SENSORS/EFFECTORSPKROAS and RNaseLDICERADARMETTL3, METTL14IFIT1
Genes (6): ADAR, EIF2AK2, IFIH1, IFIT1, RIGI, TLR3
